Source: Rummagene, which extracts columns of genes from supplementary tables. Genes are given as human symbols even where the study used another organism, and not in the table's order.

Genes (26): TSLP, MED24, AGPAT1, GSDMA, ZKSCAN3, BACH2, SLC9A4, MICB, SLC25A46, CAMK4, TAP2, IKZF3, RORA, WDR36, IL33, STAT6, IL1R1, CLEC16A, HLA-DRA, SMAD3, IL18R1, HLA-B, SFMBT2, IL13, CDSN, FBXL20
Column: v1.xml-Table_2-Gene_Nearest_Gene

Paper: PMC8551047
